Paper: PMC4488511
Gene lists read by software from the paper's tables and supplementary files (Rummagene). Names were converted to human gene symbols, whatever the organism studied; row order is not kept.

Column: pone.0130909.s001.xlsx-Sheet1-Unnamed_1
Caption: **S1 Table**  Selected candidate genes arrayed on microfluidic cards.FC, fold change for USC G3 relative to EAC G1); MA, was this gene also identified in microarrays from Fauceglia et al. [15].(XLSX)  Click here for additional data file
Genes (58): AMBN APOA1 BPIFB2 CA6 CACNA1S CALCA CALML3 CDHR4 CDKN2A CLDN6 CST1 CST2 CST4 DEFA5 DKK4 EEF1A2 ELAPOR1 ERICH3 ERMN EYA4 FLG FXYD2 GAGE1 GAGE2D GLYATL2 GP2 IHH IMP3 ITGB3 KLK5 KLK6 KRT27 KRT71 L1CAM MAGEA4 MAGEC2 MAL MUC16 MUCL1 MYH7B OBP2B PASD1 PAX8 PMCH PNOC SCGB2A2 SCGB3A1 SERPINA11 SERPINA6 SLC5A1 SNCG SOX11 SRARP TFF3 TRHDE UCHL1 UPK2 WT1
